Paper: PMC13593803
Source: Rummagene, which extracts columns of genes from supplementary tables. Genes are given as human symbols even where the study used another organism, and not in the table's order.

Column: 204_2026_4458_MOESM1_ESM.docx-0-MC-LR
Genes (22): ACO2 ASNS ATP6V1G2 BRCA1 BRCA2 CD4 CD44 CES2 CHEK1 CPT1B EHHADH GALNT5 GPD1 MDM2 MKI67 NQO1 PTGS2 RAD51 SCD SDHA SERPINA3 TXNIP
